Source: Rummagene, which extracts columns of genes from supplementary tables. Genes are given as human symbols even where the study used another organism, and not in the table's order.

Genes (520): A4GALT ABCB1 ACO1 ADAMTS9 ADCY4 ADD2 ADD3 ADGRG2 ADGRL2 ADH1A ADRA2C AGR3 AHNAK AK7 AKAP14 AKAP9 ALDH1A3 ALDH7A1 ALOX15 AMIGO1 ANG ANKRD18A ANKRD37 ANKRD42 ANKUB1 ANXA1 AP4M1 APC APOD ARHGAP25 ARHGAP42 ARMC2 ARMC3 ASPRV1 ATG14 ATL1 ATP12A ATXN3 BACE1 BBOF1 BBS4 BBS9 BCS1L BEST4 BOK BTD C11orf16 C11orf96 C11orf97 C1orf115 C2CD4B C5orf63 C6orf118 C8orf48 CA8 CABCOCO1 CALD1 CALM1 CAMK2G CAPN5 CAPN8 CAPRIN2 CAPS CAPS2 CAVIN2 CCDC110 CCDC149 CCDC170 CCDC181 CCDC30 CCDC39 CCDC81 CCDC89 CCL19 CCL21 CCL28 CCN1 CCNQ CCP110 CD36 CD59 CD99 CDC42BPA CDH5 CEACAM20 CEP112 CEP41 CES1 CETN2 CFAP184 CFAP210 CFAP251 CFAP263 CFAP298 CFAP299 CFAP300 CFAP43 CFAP47 CFAP52 CFAP53 CFAP58 CFAP69 CFAP70 CFAP73 CFAP90 CFAP91 CFAP95 CFTR CHL1 CHMP2A CHP2 CIBAR2 CIDEC CIMAP3 CIMIP1 CLCN2 CLDN8 CLEC12A CLEC14A CLGN CLIC5 CLIC6 CLIP1 CLMN CLXN CNPPD1 CNTN2 CRACDL CSPP1 CTNNAL1 CXCL12 CYB5D2 CYBRD1 DACT2 DCDC2C DCHS1 DDIT4L DDX59 DEGS2 DHRS7 DIO3 DKK2 DLEC1 DMRTA1 DNAAF1 DNAAF2 DNAAF4 DNAH11 DNAH12 DNAH6 DNAH8 DNAI1 DNAI3 DNAI4 DNAI7 DNAJA4 DNAJB13 DRC1 DRC11 DRC12 DRC3 DRD1 DSTYK DTNA DUSP18 DUSP28 DYDC1 DYNC2H1 DYNLT5 EBNA1BP2 ECSCR EDN1 EDNRB EFCAB10 EFHB EFHC2 EFNB2 EFNB3 EGR3 ENDOD1 ENDOG ENKUR ENOSF1 ENPP4 ENTPD3 EPAS1 EPB41L2 EPPIN-WFDC6 ERICH2 ERICH5 ERN2 ESYT2 FAM13C FAM216B FAM47E FAM47E-STBD1 FANK1 FGF10 FGF9 FGFR1 FGFRL1 FLT4 FOXJ1 FOXO3 FYB2 FZD4 GABRA2 GALNT12 GALNT6 GATA2 GCLM GDA GEM GFRA1 GLB1L GLIPR2 GNAI1 GNAL GON7 H2AJ H2BC21 HACL1 HERC3 HGF HIC1 HOATZ HPGD HS3ST3A1 HSPA1L HYDIN IFT43 IFT46 IFT54 IGFBP7 IGSF10 IK IL33 IL6ST IQGAP2 ITIH5 KANK1 KCNE1 KDR KIAA2012 KIF26A KIF27 KIF3A KIF9 KIFAP3 KIZ KLF2 KMT2A KRT222 KRT23 KTN1 LCA5L LGALS3 LIFR LIMS2 LIN7A LMNA LMOD1 LONRF3 LOXL4 LRRC23 LRRC34 LRRC46 LRRC4B LRRC56 LRRIQ1 LRRN3 LRTOMT LTF LXN LZTFL1 MACROH2A1 MAGEE1 MAGI3 MAP3K19 MAP6 MARCHF10 MASP1 MATN2 MCAM MEF2A MEIS2 MFSD6L MGP MIA2 MID1 MNS1 MOK MORN3 MORN5 MPZ MPZL3 MRNIP MS4A8 MSMB MTA1 MYH10 MYH11 MYLK MYO18A MYO6 MYRIP NBPF3 NCOA3 NCOA7 NEK10 NEK11 NEK4 NFIA NFIB NPHP1 NR2F1 NR2F2 NTRK3 NUCB2 NUTM1 ODAD4 OSBPL8 PAGR1 PAIP2B PCBP4 PCDH1 PCM1 PEAK1 PHC1 PHC3 PHF1 PIGR PKIB PKNOX2 PLA2G10 PLA2R1 PLAAT2 PLEKHH2 PLEKHS1 PLPP6 PNISR PNMA1 PNP PON3 PPIL6 PPP1R3F PRKAG2 PROM1 PRORP PRPF3 PRPS1L1 PRR15 PRR15L PRR18 PRR7 PRRT3 PRSS23 PSCA PSMC5 PTGDS PTGR1 PTK6 PTX3 PYGL RAB3B RABEP1 RABL2B RAET1E RAMP2 RAP1A RASGRP2 RCAN3 RCOR2 RELL1 RETREG1 RFPL2 RFX2 RFX3 RGS22 RGS5 RHPN2 RIC3 RNF122 ROBO1 ROPN1 RPS25 RPTN RSPH1 RSPH4A RUFY3 SAA2 SAV1 SAXO2 SAYSD1 SCGB2A1 SCNN1A SCUBE2 SDCBP SEC22C SECISBP2L SELENBP1 SELENOP SELP SEMA3B SERPINB11 SERPINB3 SERPINB4 SERTAD4 SETD7 SGMS2 SH3RF3 SLC16A5 SLC22A3 SLC22A4 SLC9B2 SLPI SNCAIP SNRK SNTN SNX29 SOD3 SP5 SPAG1 SPAG16 SPAG6 SPARCL1 SPATA17 SPATA18 SPATA6 SPEF2 SPTBN1 SRD5A2 STIM2 STK32C STOML1 STOX1 STRBP SYNE1 TACC1 TBX1 TC2N TCEA3 TCEAL2 TCF7 TCF7L1 TDRD1 TEKT1 TENT5B TFPI2 TGFBR2 THBS3 THNSL2 TIMP4 TIPE3 TLCD2 TM4SF18 TMC5 TMEM100 TMEM132C TMEM200B TMEM231 TMEM232 TMEM47 TMEM61 TMF1 TMX4 TNFRSF12A TNFRSF4 TNIP1 TNRC6B TPM2 TPM3 TRABD TRAF3IP3 TRDMT1 TRIM7 TRPC1 TSGA10 TSHZ2 TSNARE1 TSPAN18 TSPAN19 TSPYL2 TTC12 TTLL3 TTLL9 TUBA1A UBAC1 UBXN10 ULK2 UMOD UPK1B USP19 VEGFC VENTX VIPAS39 VPS13A VSIG8 VWA3B WDR54 WNT9A ZBBX ZBTB16 ZBTB37 ZBTB44 ZDHHC14 ZFAND2B ZFP36 ZFP57 ZFP82 ZMYND10 ZNF135 ZNF232 ZNF273 ZNF396 ZNF415 ZNF474 ZNF69 ZNF709 ZNF841
Column: wjon-13-205-s004.xlsx-up_NPE_vs_NPC-GeneSymbol
Caption: expression profiles in NPE and initial and recurrent NPCs (Fig. 1e-g) (Supplementary Materials 3, **4**)  The expression of mRNA in the three different tissue types and obtained mRNA expression profiles in normal nasopharyngeal epithelium and initial and recurrent NPCs  Click here for additional data file

Genes (644): AADAT ABCB8 ABLIM2 ACP5 ACP6 ADAM32 ADAMTS4 ADAT1 ADGRA1 ADGRE1 ADORA3 ADRM1 AGBL1 AGER AHCYL1 AIMP2 AKIP1 AKT1S1 ALDH1A3 ALDH3A2 ALDH3B1 ALDH5A1 ALG1 AMPD2 ANGEL2 ANK2 ANKRD22 ANKUB1 APBB1 APBB2 AQP6 ARAP1 ARHGAP22 ARHGAP36 ARHGDIA ARHGEF38 ARL6IP4 ARMCX3 ARMS2 ARPC4-TTLL3 ARPC5L ASAH2B ASCC1 ASCL5 ASIC4 ASS1 ASZ1 ATF7IP2 ATL2 ATP5MC3 ATP5MK ATP6V1E2 ATP6V1G3 ATP7B ATP8A2 ATXN2L ATXN3 ATXN7L1 AURKB AXL BANF2 BANP BATF2 BAX BCL2L13 BCO2 BDKRB2 BEND6 BIRC5 BNC2 BRAF BRCA1 BST2 BTN2A1 C10orf105 C18orf54 C20orf141 C22orf15 C2orf76 C4orf36 C6orf52 CA10 CABLES1 CACNA1C CACNA1D CACNA2D1 CACNG3 CALCB CALD1 CAMSAP3 CARNS1 CBR1 CBX3 CBX7 CCDC169 CCDC184 CCL17 CCL5 CCNY CDC25A CDC25B CDC45 CDC6 CDCA2 CDH24 CDIN1 CDK2 CELF2 CENPI CEP55 CES1 CES4A CFAP44 CGB7 CHEK1 CHL1 CIMIP2B CITED1 CLCN3 CLDND1 CLEC1B CLEC7A CLK3 CLN3 CLSPN CMPK2 CNGA3 CNOT3 COA8 COASY COL24A1 COL8A1 COLGALT2 COQ5 COX15 CPA4 CPLX4 CRADD CRB3 CRELD1 CRNKL1 CRYGB CTCFL CYB5D1 CYB5R3 CYFIP1 CYP11B2 CYP19A1 CYP3A43 DACT3 DAG1 DCAKD DEFB118 DHRS7C DIABLO DIAPH3 DIRAS3 DLGAP1 DLX6 DMAC2 DNAAF19 DNAH2 DNAJB2 DNAJC12 DNAJC8 DNHD1 DPP6 DSCAM DST E2F6 ECEL1 EEF1B2 EGFL6 EIF2AK2 ELAVL3 ELOVL5 EOMES EPB41L3 EPHA6 EPSTI1 ERN2 ESM1 ESPNL EXD3 EXOC4 FADS1 FAM114A1 FAM13C FAM151A FAM204A FAM81B FAT2 FCGR3A FGFBP2 FGFR2 FOXL2 FOXP2 FPR1 FRG2C FSHR G6PC2 GAA GALNT13 GAPDH GASK1B GCK GDPD5 GGT1 GINS1 GJB6 GLRX2 GNG10 GPI GPR139 GPR150 GPR84 GPRC5B GPSM2 GRAMD2B GRB2 GRB7 GRIA1 GSDME GSTM2 GSX2 GTPBP2 HCFC1R1 HCST HDAC6 HDAC9 HDGF HELLS HERC6 HFE HILPDA HMGA2 HMGN1 HOPX HOXB3 HOXC11 HOXC6 HPCAL1 HPGD HSP90AB1 ICAM3 ICAM4 IFFO2 IFI44 IFI44L IFITM2 IFNA6 IFT122 IGF2BP3 IL1RAP IL31RA IL5RA IMPDH1 INSYN1 INTS11 IQCJ ISG20L2 ITGA6 ITGB4 ITSN2 IYD IZUMO4 JAM2 JCAD JHY KANSL2 KATNB1 KCNH3 KCNMA1 KHDC1 KIF23 KIF2C KITLG KLF1 KLHL33 KLHL42 KLRC1 KRABD3 KRTAP19-3 L1TD1 LAMTOR5 LARGE1 LBX1 LCMT2 LCN12 LDB2 LDB3 LGALS1 LIMA1 LIPC LMNA LOXL1 LOXL3 LRATD1 LRRC37B LRRC43 LRRFIP2 LTBP1 LUZP2 LY6D LY9 MAD1L1 MAGEB1 MARVELD3 MAST2 MC1R MCF2L2 MDM2 MEAF6 MEGF9 MGAT1 MICU3 MLLT6 MME MMP14 MPP2 MRGPRX2 MRGPRX3 MRO MROH2B MRPL10 MRPL24 MRPS7 MT3 MTA3 MX1 MX2 MXRA8 MYH14 MYO3A MYRFL NADSYN1 NAT1 NAV2 NBN NCBP2 NCR1 NCR2 NDRG2 NDUFAF3 NEBL NEIL1 NIP7 NIPAL3 NLRX1 NME5 NOP14 NR1I2 NR1I3 NR4A1 NSDHL NT5C3A NVL OAS1 ODAPH OLR1 OPALIN OR10H1 OR2G2 OR2L2 OR2T12 OR2T33 OR3A1 OR52K1 OR52M1 OR5M1 OR5T1 OR6B1 OR6C1 OR6C3 OR6N2 ORAI2 OSBP2 PABPC1 PADI3 PAF1 PALLD PARP3 PARPBP PASK PAX3 PAX8 PCDH9 PCDHA12 PCDHGB3 PCLAF PCSK6 PCYT1B PDCD6IP PDE9A PDIA2 PDLIM5 PEX11G PFKP PGAP3 PHACTR4 PHF6 PITPNM1 PITX2 PKP1 PLA2G12B PLCB1 PLET1 PLXNB1 PMAIP1 PMEL PMS1 PNKD POC1B PODXL POLE2 POLR1E POLR2I PORCN PPARD PPFIA2 PPP1R9A PPP2R3A PPP6R3 PPT2 PRB3 PRC1 PRDM10 PRDM12 PRDM2 PRDM8 PRKCD PRODH PROX2 PRTN3 PSAT1 PSG6 PSMC2 PSMF1 PTBP1 PTGR2 PTK7 PTPN5 PTPRA PTPRH PTPRO QKI QRSL1 RAB36 RAD23B RAD51AP1 RALYL RARA RASAL2 RBBP8 RBP4 RDH8 RGL2 RGN RGS3 RHBDD1 RHOA RHOC RIBC1 RIPK4 RNF128 RNF222 RNF43 RPL15 RPS20 RPS6KA2 RPS6KC1 RPS7 RPUSD1 RRM2 RRM2B RSAD2 RTKN2 RUSC2 SAFB SALL1 SALL4 SATB2 SBSN SCNN1D SCNN1G SCP2 SEC13 SEC61B SEMA4B SEPTIN8 SERPINB7 SFXN1 SH3D19 SIGLEC10 SIGLEC15 SIN3B SIPA1L1 SIRPD SIRPG SKA3 SLC10A7 SLC11A2 SLC18A1 SLC22A31 SLC25A11 SLC25A42 SLC30A3 SLC34A3 SLC35G2 SLC37A1 SLC38A11 SLC39A13 SLC4A11 SLC4A2 SLC5A1 SLC6A1 SLC6A12 SLC7A9 SLC9C2 SLCO1B3 SLFNL1 SMOX SNAPC2 SNTB2 SPATA13 SPATA20 SPATA22 SPATA2L SPATA6L SPMIP5 SPTBN2 ST3GAL4 STARD7 STAT1 STING1 STRA6 STRIP2 STT3A STUB1 SUCLG1 SULT1C2 SYN2 SYTL5 TACC2 TAF6 TATDN3 TBC1D14 TBC1D16 TBL1X TBX21 TBX5 TCF19 TDP2 TEAD1 TEDC1 TEX46 TEX47 TEX55 TG TGIF1 THBS4 THOC6 THPO THRA TICRR TIGIT TJAP1 TK1 TLNRD1 TM7SF2 TMEM106A TMEM14B TMEM150C TMEM171 TMEM215 TMEM230 TMEM235 TMEM255A TMEM45A TMEM87A TMEM94 TMEM9B TMIGD3 TMPRSS11F TMPRSS4 TMPRSS6 TMTC1 TNFSF9 TNXB TOMM40 TPD52 TPO TRAF3IP3 TRIM15 TRIM35 TRIM55 TRIM73 TRMU TSEN2 TSKU TSPAN17 TTC23 TTC24 TUBGCP6 TXNDC2 TYRP1 UBE2V2 UMODL1 USP29 USP46 VAMP1 VARS1 VEZF1 VIL1 VKORC1 VNN2 VSTM1 WASF3 WDR19 WDR86 WDR88 WFDC10B WNK4 XAF1 YBEY YES1 ZBTB4 ZBTB7C ZFAND5 ZIC2 ZNF197 ZNF2 ZNF528 ZNF567 ZNF644 ZNF689 ZNF747 ZNF804B ZNF879 ZSCAN31 ZSCAN5B ZSCAN9 ZWILCH ZWINT
Column: wjon-13-205-s004.xlsx-down_NPE_vs_NPC-GeneSymbol

Genes (526): ABI2 ACADSB ACBD4 ACBD5 ACVR1 ADRM1 AEBP2 AGA AHI1 AKR1C1 ALG11 ALG13 ALMS1 AMFR ANAPC1 ANK3 ANKEF1 ANKRD62 ANP32A ARB2A ARHGAP12 ARL13B ARL14EPL ASB3 ASPH ASRGL1 ASXL3 ATF1 ATG12 ATMIN ATP2A3 ATP2B2 ATP6V0A2 ATRX AURKA B2M BACH2 BARD1 BBS10 BCAS1 BCAS4 BCLAF3 BLOC1S6 BPTF BRD8 BTBD1 BTG1 BTLA C22orf39 C2CD5 C4BPA C5orf63 CARF CASP8 CASP8AP2 CBX6 CCAR1 CCDC32 CCDC43 CD200R1 CDC16 CDC40 CDC45 CDK13 CDKL3 CEP120 CEP192 CEP41 CEP63 CGGBP1 CHAMP1 CHD2 CHM CHURC1-FNTB CIZ1 CKAP2 CMPK2 CNOT7 COG5 COG6 COLGALT2 COX11 COX7C CRB1 CRYAB CT45A7 CUL2 CUTC DCAF1 DCLRE1C DCP2 DDX46 DDX50 DDX60 DEGS1 DIAPH3 DNA2 DNAJC21 DNAJC27 DNAJC30 DND1 DUSP28 ECSIT EDNRB EEF1AKMT2 EFR3A EIF2AK2 EIF3M EIF4G1 ELAPOR1 ELF4 ELP2 ENOX2 ENTPD4 EPB41 ERGIC2 ERP29 ETHE1 ETNK1 EVI5L FAM111A FAM13A FAM76A FBRSL1 FBXO4 FBXO9 FCRL1 FPGS FXR1 GBA2 GCLC GDI2 GDPD1 GDPD5 GEMIN2 GEMIN5 GFI1B GIT1 GLRX3 GOSR2 GPC2 GPHRB GPR155 GPR50 GSPT1 GTPBP10 HACL1 HAO1 HDHD3 HEXA HMGB1 HMGB3 HNRNPA3 HPS3 HSPA14 IBTK ICE2 IFI44 IFI44L IFIT1 IFIT3 IFIT5 IKZF3 ILF3 ING3 ING4 INTS6L IRAK4 ISCA2 JADE2 JKAMP KBTBD7 KDM4A KIAA0586 KIAA1328 KICS2 KIF20B KLHL14 KLRF1 KMT2A KRTCAP3 L3MBTL3 LARP4 LAS1L LCT LDB1 LENG9 LEPROTL1 LETMD1 LGALS8 LMO3 LNPEP LPXN LRFN1 LRP5 LRRC37B LRRC66 LRRC69 LRRC75B LSM8 LSR LUC7L3 LUZP2 LY9 MACIR MAGEB4 MAGIX MANBAL MAP3K9 MBLAC2 MBNL1 MBNL3 MCCC1 MCEE MDFI MEF2A MESP1 METTL13 METTL9 MFF MGME1 MICA MITD1 MMS22L MON1B MORC1 MRPL16 MRPS25 MRPS27 MSL1 MTMR10 MTNAP1 MTRR MTX3 MYEF2 MYNN N4BP2L1 N4BP2L2 NAA15 NAT9 NCOA4 NDRG4 NHERF4 NIF3L1 NIPA2 NIPBL NMI NOC2L NPM1 NPM2 NR2C2AP NR2F1 NSMAF NSUN3 NSUN6 NUDT4 NYAP2 OARD1 OAS1 OAS2 OFD1 ORMDL1 OSBPL1A OTOF OXLD1 OXNAD1 PADI3 PAPOLA PARP14 PARP8 PCGF6 PCID2 PCYT2 PDCD2 PDCD7 PDS5B PET117 PGBD1 PHACTR3 PHF11 PHF3 PHOSPHO2 PIAS2 PIK3R3 PIN4 PKD1L3 PKN1 PLCE1 PLCXD3 PLEKHG7 PNISR POLG2 POLR1D POLR3E POU5F1B PPCS PPIP5K2 PPM1B PPP1CC PPP4R3B PPWD1 PRKACB PROCA1 PRPF6 PRR4 PSMA4 PSMB9 PTH1R QTRT2 RAB29 RAB35 RABGGTB RACGAP1 RAD17 RAD50 RAPGEF6 RASA1 RBAK RBBP5 RBBP7 RBFOX1 RBIS RBM27 RBM45 RBM48 RCAN3 RCOR2 RDH14 RECQL REPS1 RETREG3 RFC1 RFESD RFX4 RFX7 RFX8 RGS17 RHBDD1 RHOBTB2 RIC3 RILPL1 RNASEH2B RNPC3 RORC RPAP3 RPE RPF1 RPGRIP1L RPL37 RPS23 RPS6KB1 RRM1 RSBN1L RTP4 RUBCN RUNDC1 RWDD3 SART3 SEC11A SENP6 SENP7 SEPHS1 SERPINI2 SETDB2 SF3B1 SHPRH SIN3A SIRT1 SIRT3 SKIC3 SLC25A25 SLC35D2 SLC38A6 SLC8A1 SLC9A6 SLF1 SLTM SMC6 SNIP1 SNX1 SOCS7 SP100 SPG21 SRFBP1 SRP19 SSBP1 SSBP2 SST STAG1 STAU2 STIM2 STOX1 STRIP1 SUB1 SYNJ2BP SYNRG SYT1 SYT15 SYTL2 TAB2 TADA2A TAF9 TAS2R16 TASP1 TBATA TBC1D1 TBC1D8B TBK1 TCEANC2 TCERG1 TFAM THEM4 THOC2 THRB TJP2 TM2D1 TM9SF4 TMC7 TMEM156 TMEM168 TMEM170B TMEM243 TMEM60 TMTC3 TNIP1 TNK2 TNKS TOP1MT TOP6BL TPD52 TPP2 TRAPPC2 TRDMT1 TRIM14 TRIM23 TRIM37 TRIM66 TRIM68 TRIT1 TRNT1 TSEN2 TTI2 TTLL3 TUBD1 TYW5 U2SURP UBE2D2 UBXN2A UBXN8 UFM1 UNC5CL UPP2 USP3 USP45 USP8 USPL1 UTP14A UTP14C VCPIP1 VIRMA VPS13C VSTM4 WASF1 WDR41 WDR73 WDSUB1 YOD1 ZBTB14 ZBTB2 ZBTB20 ZBTB21 ZC3H8 ZCCHC9 ZDHHC20 ZDHHC23 ZFAND4 ZMYM2 ZNF10 ZNF100 ZNF12 ZNF138 ZNF142 ZNF195 ZNF292 ZNF302 ZNF33A ZNF33B ZNF345 ZNF396 ZNF417 ZNF441 ZNF442 ZNF451 ZNF461 ZNF490 ZNF493 ZNF500 ZNF529 ZNF541 ZNF549 ZNF566 ZNF587 ZNF594 ZNF595 ZNF626 ZNF665 ZNF675 ZNF676 ZNF69 ZNF709 ZNF730 ZNF738 ZNF780A ZNF790 ZNF823 ZNF845 ZNF852 ZNF880 ZNF891 ZNF91 ZNF93 ZSCAN12 ZSCAN16 ZSCAN18 ZSCAN21 ZSCAN9
Column: wjon-13-205-s004.xlsx-up_NPC_vs_rNPC-GeneSymbol

Genes (464): AADAT AANAT ABCC11 ABCG2 ACKR2 ACP5 ACSL1 ACTN2 ADAM15 ADAMTS9 ADCY4 ADGRA1 ADGRG6 ADGRL2 AFAP1L2 AKIP1 ALDH7A1 ALDOC ANO4 ANXA1 ANXA4 AP3M1 APBB1 APBB2 APBB3 APCDD1L APOL1 ARHGEF10 ARL6IP4 ARMCX3 ASAP3 ASIC2 ASMT ASTN2 ASZ1 ATF3 ATL2 ATXN7L1 BANF2 BCL2L11 BIRC5 BMAL2 BMP1 BMP2 BRD4 C10orf105 C1QTNF1 C1QTNF9 C1orf122 C2orf76 C3orf49 C6orf120 C8G CA12 CACNA1D CAMK2N1 CAPG CARHSP1 CBFA2T3 CCDC180 CCDC57 CCDC82 CCL20 CCL5 CCN1 CCNDBP1 CCNH CCNY CCT2 CD109 CD209 CD59 CD83 CD99 CDC25B CDH13 CDK5R1 CEBPB CFAP97 CHAT CIDEC CIMIP2B CLCN3 CLEC7A CLIC6 CLIP4 CLTB CNGA1 CNP CNTNAP5 COL24A1 COX20 CPLANE2 CRB3 CRBN CREM CRIM1 CSGALNACT1 CTSF CXCL1 CXCL2 CXCL3 CXCL8 CYB5D1 CYB5R5 CYTH1 DAPL1 DCAKD DGAT2 DHFR2 DISC1 DKK3 DLEC1 DLG1 DMAC2 DMD DNAAF3 DNAH6 DNHD1 DNMT3B DNPEP DOCK4 DOK3 DRC12 DYNC1I2 DYNC2H1 E2F6 EDN1 EFNA4 EFNB2 EGLN2 EGR1 ELOVL5 ENTHD1 EPB41L3 EPHA2 EREG ESRRB EXD3 EYA4 FADS2 FAM177B FAU FCAMR FCGBP FCN1 FGFBP2 FOS FOSB FSCN2 G2E3 GADD45A GCK GDPD5 GEN1 GFAP GGT1 GIPC3 GJA4 GLB1L3 GLRX2 GNG4 GPR141 GPR6 GPRASP2 GRB7 GSG1L GTPBP8 GUCY1A1 H1-2 HGF HIF1A HMGA2 HMOX2 HOXB3 HOXB5 HOXC6 HSPA4L HTR3A HYAL1 ID2 IDI1 IFNGR2 IGF1 IL1A IL1RN ITSN2 JUN KCNAB2 KCNC4 KCNH3 KCTD14 KHDRBS2 KIAA2012 KLF1 KLHL42 KLK6 KRABD3 KRT1 KRT33A KRT34 L1CAM L3MBTL1 LARP7 LCMT2 LMNA LOXL1 LPAR1 LPO LRRC37B LRRFIP2 LRRTM1 LTBP1 LYAR LYZL6 MAD1L1 MAEL MAGEA6 MAP3K13 MARCHF4 MARCHF9 MATR3 MBNL1 MBOAT2 MBP MCAM MCAT MDK MFAP4 MLF2 MMP7 MPP2 MRPL55 MSRA MTFR1L MTO1 MTSS1 MUC21 MXD1 MYBPC1 MYH7B MYLK2 MYO3A NADK NAT1 NDRG1 NDUFAF5 NEDD9 NEK2 NFIB NFIC NIPAL3 NMNAT1 NOX4 NPC1L1 NQO1 NRG1 NRXN3 NSDHL NT5C3A NTM NTRK3 OCRL ONECUT1 OR10A2 OR2T29 OR3A1 OR4F21 OR5K1 OR7A17 OSM OVOL1 P3H2 P4HA2 PACRG PACS2 PAX5 PAX8 PCBD1 PCDH18 PDLIM3 PDPN PES1 PHAF1 PHGDH PHGR1 PIM3 PITX2 PKNOX2 PLAT PLAUR POC1B POU2F1 POU5F1 PQBP1 PRDM2 PRM2 PRRT2 PRSS23 PSD PSMC2 PTGS2 PTK7 PTMS PTP4A2 PTPN3 PTPRO PTX3 QSOX2 RAB1B RAB36 RAET1L RAMP2 RAPGEF1 RASAL2 RBM19 REEP4 RELL1 RGS18 RGS2 RIPOR3 RND1 RND3 RNF167 RNF207 RPS6KA2 RTBDN RUBCNL RUFY1 S100A7 SALL4 SAMD13 SBSN SCEL SCML4 SCNN1D SCUBE1 SCUBE2 SEC16A SERPINA7 SERPINB4 SETD4 SFTPD SH3BGR SH3GL3 SHOX2 SIGMAR1 SLC12A8 SLC16A11 SLC25A42 SLC25A44 SLC27A5 SLC30A3 SLC39A13 SLC43A3 SLC44A3 SLC50A1 SLC6A1 SLC6A15 SLCO5A1 SMARCD1 SNAI1 SNX12 SOD2 SORBS2 SOWAHA SPATA2L SPATA6L SPMIP5 SPRR2D SPRR2F SPRR4 SPRY1 SRGN SRRM1 ST20-MTHFS ST3GAL4 STARD7 STIM1 STS STUB1 SULT4A1 SUPT5H SUPT7L SYT3 TACC2 TAF6 TBC1D14 TBC1D28 TBX2 TBX3 TCAIM TCEANC TCIRG1 TEAD1 TECPR2 TEDC1 TEX38 TG TGM3 TM4SF1 TMC2 TMCC1 TMED4 TMEM100 TMEM14B TMEM230 TMEM45A TMEM68 TMEM91 TMIGD3 TMPRSS11E TMPRSS5 TNFAIP2 TNFAIP3 TNFRSF11B TNNT3 TOLLIP TPM1 TPSD1 TRAF3IP3 TREM1 TRH TRIM15 TRIM55 TRIP12 TRPV2 TTC24 TUBB6 UBASH3A UCK1 UEVLD UGT2A1 UNC45A UPK1A UPP1 USP4 VDAC2 VGLL3 VPS13A VPS26C VSNL1 WDR88 XYLT1 YIF1B ZC3H12A ZFHX4 ZFP57 ZFPM1 ZMAT1 ZMIZ1 ZNF185 ZNF200 ZNF385A ZNF415 ZNF569 ZNF579 ZNF619 ZNF627 ZNF701 ZNF79 ZNF790 ZSCAN5C ZSCAN9
Column: wjon-13-205-s004.xlsx-down_NPC_vs_rNPC-GeneSymbol

Paper: PMC9451570
